Paper: PMC10040411
Gene lists read by software from the paper's tables and supplementary files (Rummagene). Names were converted to human gene symbols, whatever the organism studied; row order is not kept.

Column: mmc6.xlsx-Table_S5A-Unnamed_1
Caption: (Figure 5D; Table S2B). They were mutually mutated with 157 genes (p < 0.05; **Table S5**)  Table S5. Molecular alteration pattern by LMTK3 mutation in tumors, related to Figure 5(A) Co-occurring mutation patterns of LMTK3 mutations, related to Figure 5E. (B) Comparison of molecular features between LMTK3 mutant and wild-type tumors of NJCRC, related to Figures 5G–5I
Genes (1142): PRMT7, ATMIN, BRD7, XKR7, KCNC1, LETM1, TRAPPC13, OR1A2, ADAM19, UBE2O, MAN1A2, TRIM7, ALPK2, EBNA1BP2, CIMAP1B, TTC27, CSNK1D, TEF, HSP90AA1, CEBPD, ANP32A, AMY2B, GLB1L3, RNPEP, RPLP1, RIOX2, MGRN1, LMOD2, ABLIM1, PRSS23, C22orf42, MLIP, AGBL1, ZNF853, POLR3GL, NCF4, MAP3K15, KRIT1, CHPF, ETV6, UTP15, PYDC2, CFAP74, MCEMP1, CENPH, SLC71A1, XRCC2, DRD3, ZBTB20, MYOZ2, UNG, CCDC8, CTTN, SCARF1, ZSWIM8, UCKL1, MBD2, TTC7A, HMG20B, EVC2, ITFG2, CCNT1, MAP2, SNAPC4, ZNF44, GLB1L2, SIRPD, FRMD4B, TCEA1, AGPAT3, COX20, CRYBG2, SBF2, STUM, LRRFIP2, ZNF185, TXLNB, IRF2BP1, BEND6, TMEM165, EPHX4, VPS29, RPA1, FARSA, CREB3, RWDD3, SULF2, XPO7, ARHGEF15, PRKACG, RPS6KA5, HMBS, SAGE1, SPECC1L, TRIM25, SEMA3A, TRAM2, DDX19A, PRKCI, KLHDC8A, ANO3, ZNF454, PSMB6, BROX, H3-4, CYP2A13, IL27RA, FGFR4, NBPF11, ZNF718, LSM14A, FZD2, OS9, MUC20, IL6ST, MACROD2, DCBLD2, OR5V1, KLHDC7B, HSPA9, PGS1, MVB12B, CDC25A, KRT23, GABRA5, AFDN, CRYGC, LARP1B, KLK11, PHF20, MICOS13, CPEB2, MDFIC, XIAP, RTP2, TPTE2, FAM241A, SP5, RP2, THOC5, LARGE1, TSPAN31, MCM3AP, GHR, PPP1R16B, DEMA1, CTU1, MYO1E, FAM221A, MARF1, LRFN2, MFSD2A, LRRC3B, FOXI1, RAP1GAP2, ZNF502, ELMOD1, YARS2, UBE2K, DAB1, ENOX2, STKLD1, DZIP3, SATB1, GET3, MLF2, TAB3, AGPAT2, BAZ1A, FBXO16, EIF3B, MAPK12, DUS2, TARBP2, ILF2, ATXN10, RPL7L1, GARIN1A, NPAS2, ADAM20, CARMIL1, TFCP2L1, ZC3H11A, LVRN, ACAD10, GOLGA8M, CLK2, POU4F2, SDK1, SLC2A7, SMPD2, SMCO2, SLC22A3, HIF3A, FDX2, NOD1, TMEM145, MGAT1, ATXN7L1, TUBA3E, PLA2G2F, TIMM50, ARHGEF9, C6orf47, RPS16, VIRMA, CLTRN, PPM1A, PC, GNB2, PAPOLA, KLHL15, FZD6, CEP192, PAK1IP1, RELCH, GOSR1, EFEMP2, PRKCQ, MYH8, CATSPER2, H2BC17, ADAP2, HCFC1, SCN3A, CADPS, ZNF226, GSDME, CDH23, NSL1, SSX5, SPIB, JAKMIP3, ARIH1, CHRAC1, CES3, GPSM1, KCNN2, SCGB3A1, MOBP, GFRA1, S1PR5, DNAH14, UAP1L1, SSC5D, PTPRF, IFNGR2, SCN2B, DMXL1, MYO18A, LIM2, LDB1, TRHDE, GCN1, CCDC60, IQCF6, CCDC63, SEC14L4, HAO1, ATP1B3, NKX3-1, EN1, THBS4, ASH1L, RNF39, MECP2, PRDM9, CHAT, PIK3CA, MAPRE3, MAP4K4, HLCS, RBM17, TMEM61, NDST1, BUB1B, GSR, LCOR, MIOS, METTL16, PFKFB2, TBKBP1, CEACAM6, KLKB1, MGAT4A, SH2B3, ABCF2, LCE3B, SPNS1, TACSTD2, PAM16, AMDHD2, CHST10, PRAG1, CBY2, LRTM2, DCDC2B, DIAPH3, PLEKHM3, CEP95, FOXD4, ZNF273, POLA2, FGFR2, SLC35G2, CABP5, DEAF1, FANCI, DCP1A, SF3A3, PCDH8, LRP3, SLC10A1, EOLA2, SLC41A3, ZNF692, SLC9A2, CLASP1, PKIG, ARHGAP8, LILRA5, DNAH2, TMEM39B, UGT2B7, SIGLEC15, GBX2, MEX3D, TMEM259, CHD8, NBPF9, MBOAT4, C6orf118, CDC34, FCGR2A, ALLC, HEBP2, PCDHA12, UBA52, SLC5A11, DDO, DCAF4, PHAX, PCM1, IL13, TNK1, PSMC6, FCN1, ABCC2, TRPV5, NKX2-5, DIRAS1, C4B, BCAR1, CHIT1, THOC1, THRA, MCL1, ZSWIM4, DNAJC3, STAP2, CSNK1E, P3H2, RFPL4AL1, TRIM13, OR51A4, DRAXIN, PSMA3, CSRNP3, KCNJ15, SMARCA1, FBXO9, OR1G1, STYK1, OPA1, FAM163A, SHCBP1L, COG4, DUOXA1, TMEM222, AP3D1, PCDHA6, KCNJ4, G3BP2, NT5C3B, PPP3R2, DEFB4B, SYNGAP1, NES, DNAH6, PLAA, HECTD4, SPACDR, ZNF813, TTLL10, OR2B6, KCTD5, BBOX1, ZDHHC19, IRF6, DOCK10, BBS12, FSTL4, CD36, BORCS7, HDHD3, FNDC1, ZNF415, MFSD2B, SGCB, CEP350, PLA2G12B, TMEM258, OR52E4, PIPOX, NDUFAF2, SP9, DPP9, KLK2, ALPK3, HPCAL4, KLHL30, RSRC1, CHRNA7, TENM2, KCNJ3, PDE3A, TMEM210, RTL5, SLC49A3, SETBP1, MRPL21, REL, CEP70, TSPAN32, MRPS22, INPP5B, LMNB1, ZNF184, SLC25A44, TNFRSF14, OR13C8, HDGFL2, FNDC9, SLC39A2, SUSD1, SYCP2L, TNFRSF18, DYM, CABLES2, ASB18, OR11H6, PGD, PCNX2, MS4A7, TAS2R40, ANP32B, KCNAB1, PLK3, XPOT, TRPM3, CTTNBP2NL, KRT28, INF2, AGAP6, GSPT1, MRGPRX4, MAGOH, SDR42E1, LRRC66, CPNE5, EFCAB7, CTNNAL1, POC1B, PRPS1, SDCBP, BAP1, ZXDB, KLHL26, RELN, KRT8, SLC22A17, ARHGEF38, TMEM51, PRR23B, CWF19L2, MIPOL1, SULT1C2, RORC, CCDC124, APLP1, TAAR6, PGAM4, INO80E, TRIM3, PRRC1, PLAGL1, FRMD7, RHOBTB1, ZNF233, BEND2, ZPBP, OR7C2, NKX2-4, H1-3, ACTA2, VSIG8, EFHC2, DNAJC16, C1QL4, YY1AP1, ADGRV1, PRNP, NPAT, NRDE2, VIPR1, ZNF532, SNRNP27, TMEM225, TLE6, SYT4, LAIR1, ITGBL1, SLC3A2, PPM1D, DRC5, CATSPERH, CLPS, POLD3, DNAAF10, TAF1B, TMPRSS5, ZNF420, RORA, APOLD1, UNC13B, CUTC, ADAMTS2, FAM47B, DIP2B, ADNP2, RRS1, MIXL1, ZNF444, SP1, MGAT5, BCAS3, PAM, SOX17, KLHDC1, CASP4, KRTAP15-1, RBM22, UBB, DDX17, DSCAML1, MUC17, ZNF891, PTK2, OR10P1, MYBPHL, ZNF33A, AWAT1, BACE2, EIF2S3, RAB34, KCNS3, KDM5A, USP29, FGF7, KRTAP4-5, PEDS1, RP9, CAVIN1, NTRK1, TMEM62, SHANK1, FAM163B, HEATR6, CDH3, PCBD1, COL6A2, IL12RB2, KLHL41, ARL17A, LINS1, ALDH6A1, PARPBP, NBPF10, ZNF224, CUL5, IPMK, NOX5, XKR4, SLC25A1, ZBTB7B, SEZ6L, ESPNL, PLA2G4A, ZNF410, SRPK3, ASAP3, SCN4B, CASKIN1, USH2A, PRORP, SERPINB2, SGTA, BICDL2, MANEAL, GARIN2, MINDY2, NEBL, OR11H2, ZNF567, CRYGN, TBC1D23, DPEP3, SLC22A2, EDA2R, KCTD12, SOWAHD, CYREN, SHROOM3, LYSMD2, LRRC71, FAM110D, ERMAP, LNX2, STAT6, HIVEP1, B3GALT6, C20orf203, GOLIM4, TMEM200C, MOSPD2, ZNF500, PICALM, RPE65, C2, KBTBD2, GM2A, ABCC3, PHLDA1, PITX3, CNOT9, CCDC12, SLC27A2, TMOD3, RAB11FIP1, VCX3B, FLG, CCDC177, ATP8A1, CKB, DRAP1, KANK3, USP21, CYP26C1, SLC4A1, PMEPA1, POR, ZNF658, CFHR1, BTNL3, ARHGAP30, SLC61A1, CIART, SMS, ZNF263, SENP6, C11orf86, LECT2, RNF139, TIMP3, ZNF551, LRP1B, PCBP4, POU2F1, STK26, EFNA3, TCF4, GPR151, RNF38, ZNF581, SLC47A1, TTBK1, ZHX3, SRCIN1, KLRC4, JAZF1, POTEH, TRPV2, ZNF467, UBE2C, CENPT, KCTD11, RSPH4A, PI4K2A, BMP8A, XPNPEP2, CDHR3, GOLGA6C, WDR18, PDCD11, IL7, RNGTT, NLGN4X, ZP2, SLC36A4, OR6K2, LSS, SHISA8, ZBTB11, KIF25, LTB4R2, PACC1, DOCK11, BLMH, HCFC1R1, GCDH, SERPINF1, LINGO4, BARX1, MRPL37, PLA2G7, CLCN5, PRR29, DDX49, RNF41, FAM89A, B4GALNT2, THRAP3, RBM19, NLRP4, MUC5B, PLA2G4E, OR6V1, OR5D16, ZFAND2A, RO60, APOBEC3D, RPAP3, SLC38A1, IGFBP2, PRR23A, RAD54L2, ARL15, GMPPB, TIPE3, TRIM64, CCDC57, LILRA2, LIMS2, DTD1, DOCK7, NELFB, HYCC2, DONSON, HOXA3, ANKFY1, TTC16, ALG12, MEGF6, UBE2A, RBM39, RHBDD3, SIX2, STEAP4, LEFTY1, USP33, ZNF284, TENM3, EBF4, KRT13, RNF19B, MYL7, SPATA2L, FSD1L, GART, DNAJC18, ALKAL2, PACS1, DHX16, SGK1, CHST14, PLEKHO2, ACKR2, OR7E24, ERG28, KLHL35, CD63, MEN1, SGF29, PTGER2, POP4, SYT14, CFAP221, PAQR9, NOSTRIN, CDCA7L, CA13, TFEB, ARMCX4, PLAGL2, ARHGEF37, SPANXC, SMG7, GCNT2, SFXN1, IQSEC2, LMX1B, RFX7, DIPK1B, H2AC14, GTPBP4, COMMD1, KCNJ5, PDX1, CABP1, IPO4, AEN, MLLT3, FAM171A2, RSPH1, CCAR1, ABCA12, TNNT3, TIPARP, CMTR2, NDFIP1, SCUBE2, TMEM130, PRX, DSC3, DNASE2B, FOXJ3, PRKCD, VPS8, LUC7L3, GOLGA1, AGTPBP1, DHCR7, SLC25A35, RBM10, CYTH1, TBC1D8B, ZNRD2, EP300, HCAR2, ELOA, MUC22, ZP1, NOC4L, CLTCL1, TLCD3B, LAMA1, NOTCH4, PMS1, SENP1, UBE2Z, ATP11B, NF2, DMKN, CRHR1, NCR2, PLCD4, MICU1, SLC2A6, MMUT, C3orf52, PRR23C, DICER1, TLR1, CYS1, TBL1XR1, CD58, CLGN, MAP4K3, NCR3LG1, PRKAG3, ZNF865, SHPRH, SCN2A, PPP2CB, ZNF282, TYRO3, CRTC2, CD7, SELENBP1, GMPPA, NAGS, ARPC1B, SPARCL1, FZD9, VSIG4, ERI2, BRD1, MYL1, PLEKHO1, SH2D7, SPRN, RIBC2, ZNF687, VEZT, TOM1, OR10H4, MTUS1, CDT1, ATXN7L2, ANKS3, RALGPS1, PI4KB, CC2D2B, KCNH8, MIER2, SLC38A8, BSPH1, NANOS1, MEF2B, CRYM, FOXE1, NACA, SPATA21, CACNB1, CNST, TRPM2, ZBED5, TCTN3, MDN1, CAND2, COBL, NTN5, PPARA, FXR1, TMEM109, RNF114, SLMAP, MFGE8, TCFL5, POLE, PATJ, CDH24, TCIRG1, ADGRA1, RGL2, DYNC1H1, HSPB1, IREB2, SUZ12, CRACR2B, CUL3, CEACAM18, GLT8D1, TINAGL1, RGS6, SCG5, LY86, OR8U1, KLF16, OR7D2, OR3A3, DNAAF19, POLD2, FLII, GPR183, SLC22A5, RNFT1, FLI1, CLEC1A, MTCH2, FMO1, PSMD3, RNASE8, RTL6, PSRC1, DHRS7C, IGSF9, PCNX3, CYP3A5, OR4K13, CYP21A2, BICD1, ZNF74, CREB1, BNC1, DYRK1B, MCM10, OSGEP, ZCCHC4, DNAJC13, LGALS16, NUP205, GRIPAP1, PPP1R18, CALM2, SALL3, YJEFN3, HOXD3, SKOR2, FTL, RPS14, CRISPLD1, IRF2BP2, NFKBIZ, CTAGE6, TIMM44, UNCX, ITPRID1, SNX18, FBXO22, SHISA9, D2HGDH, TANK, USP19, ANKMY1, USF3, STARD8, SLC9A7, MYO19, IFT80, ARAP3, RHOBTB3, ERVFRD-1, PCDH17, TRIM62, PATL1, AP2A1, YPEL3, DMRTC2, SBNO2, PAN2, TNIP2, TBC1D32, DDR1, ASAP2, SLC17A1, TTN, DCTN4, TCF19, GRIK5, GNL2, MRPL2, KIF21A, DFFA, SHF, RBM14-RBM4, DPH6, BMAL1, R3HCC1L, SGCA, OR52R1, ANPEP, RBBP7, DGCR8, DCAF8L2, ZNF318, GGCX, KRTAP4-11, THAP4, AKAP14, NAV2, TRPC1, AXDND1, NAF1, LTB4R, FMR1, MRAP2, PGRMC2, LOXL3, NKAPL, GPRIN3, ATG9B, C1QL2, TBC1D10C, C14orf180, SERINC4, BTN2A1, MAMLD1, PGA3, MROH7, CENPN, WNT2B, TUFT1, C1orf87, MOCS3, DISP2, PLEKHA8, C3, RIGI, HOXC9, CST11, LIX1, NCOA2, CHADL, GUCY1A2, NRAS, VPS52, MAST2, ALKBH2, BCL3, CCDC87, EFHD1, NXPH3, FAM8A1, APOL2, ZEB1, TAF1L, LRRC4B, FADS3, CCDC184, CACNB3, IL2RA, ZNF624, FNDC7, EGFL7, PRRC2A, ADRA2B, SLC67A1, CHRNB3, CMTM8, ZNF384, ZNF484, ERMP1, SYNE3, ADGRL3, ITGB1, ACTC1, HAVCR2, CDYL2, ITPRID2, GALNTL6, XRN1, ZNF358, CARNMT1, SLFN14, SYT8, OPHN1, MICU3, RPS2, WHRN, PLPPR3, ADAMTS5

Column: mmc5.xlsx-Table_S4-Table_S4_Identification_of_differentially_mutated_genes_specific_to_early-onset_colorectal_cancer_Related_to_Figure_5
Caption: (DMGs) specifically in EOCRC tumors compared with LOCRC tumors (p < 0.01; Figure 5A; **Table S4**)  Table S4. Identification of differentially mutated genes specific to early-onset colorectal cancer, related to Figures 5A and 5B
Genes (9): ADGRV1, LMTK3, MUC4, RBM10, BPTF, SALL3, PCNX3, SKOR2, POLM

Column: mmc3.xlsx-Table_S2B-Table_S2B_Information_of_11_significantly_mutated_genes_and_differentially_mutated_gene_identified_in_colorectal_tumors_of_NJCRC_Related_to_Figure_2
Caption: somatic single-nucleotide variants (SNVs) and 1,809 somatic insertions or deletions (indels), in 9,815 genes (**Table S2**)  Table S2. Genomic alterations of EOCRC tumors in NJCRC, related to Figure 2(A) Somatic protein altering events across genes in NJCRC tumors, related to Figure 2. (B) Information of 11 significantly mutated genes and differentially mutated gene identified in colorectal tumors of NJCRC, related to Figures 2A and 2B. (C) Differential analyses of global genomic alterations between tumors of EOCRC and LOCRC in NJCRC, related to Figure 2C. (D) Somatic copy number alterations at the arm level identified in colorectal tumors of NJCRC, related to Figure 2D. (E) Somatic copy number alterations at the focal level identified in colorectal tumors of NJCRC, related to Figure 2E. (F) Correlations between SCNA and the abundance of mRNA and protein at chr20q13.12 amplified region in EOCRC tumors, related to Figures 2E and 4A
Genes (12): KRAS, FBXW7, RNF43, TCF7L2, RPL22, FMNL2, LMTK3, ZFP36L2, ACVR2A, APC, B2M, TP53

Column: mmc3.xlsx-Tabke_S2F-Table_S2F_Correlations_between_SCNA_and_the_abundance_of_mRNA_and_protein_at_chr20q13_12_amplified_region_in_EOCRC_tumors_Related_to_Figure_4
Genes (28): TOMM34, CTSA, ZMYND8, ELMO2, SYS1, STK4, NCOA5, MMP9, PCIF1, UBE2C, IFT52, PI3, ACOT8, TTPAL, TP53RK, SNX21, PIGT, SLPI, ADA, CD40, YWHAB, JPH2, SERINC3, SDC4, WFDC2, FITM2, HNF4A, DNTTIP1
